Source: Rummagene, which extracts columns of genes from supplementary tables. Genes are given as human symbols even where the study used another organism, and not in the table's order.

Genes (24): ZNF185, HYDIN, RBP3, SLC29A4, PKHD1, CCDC47, ARL1, MACF1, RALGDS, SLC47A2, NDUFS4, SERPINB1, ETNK1, ANKRA2, ZNF615, CRYBA4, HLA-DRB1, RYR2, UPP2, BPIFB3, FBLN2, BHMT, CIMAP2, UTP20
Column: pone.0180485.s005.xlsx-Sheet1-Unnamed_6
Caption: **S3 Table**  Top 40 variants in Test 1.(XLSX)  Click here for additional data file

Genes (113): KCNAB1, SCN2B, HCN1, KCND2, KCNJ14, KCNF1, KCNN4, CACNA1S, SCN4B, KCNG4, KCNC2, KCNE1, KCNK17, SCN7A, KCNJ8, KCNH2, KCNJ5, KCNJ3, KCNQ5, CLCNKA, KCNMB3, KCNE5, CLCN6, SCN4A, KCNE3, KCNC1, KCNB2, KCNA6, RYR3, HCN3, KCNJ12, KCNG3, KCNJ16, KCNQ2, KCNN3, KCNV1, KCNK3, KCNJ6, KCNG1, KCNA3, KCNA10, KCNC4, KCNK5, CACNB4, RYR2, KCNK6, KCNJ15, KCNAB3, KCNB1, KCNQ1, SCN3A, KCNN2, HCN4, KCNK10, CLCN3, KCNA1, KCNH7, CLCN2, KCNT1, KCNH6, KCNK9, CLCN5, KCNJ9, SCN1B, SCN10A, KCNJ11, KCNK15, KCND3, KCNN1, KCNV2, KCNJ10, KCNK7, KCNK1, SCN5A, KCNK16, RYR1, KCNH4, SCN11A, KCNA5, KCNK13, SCN9A, CLCN4, KCNH3, KCNE4, KCNH8, KCNH5, KCNA4, HCN2, KCNQ3, KCNMB4, SCN2A, KCNS2, KCNE2, SCN8A, KCNK4, KCNK12, CACNA2D4, KCNK2, CACNB3, KCNRG, KCNJ4, KCNQ4, CACNB2, KCNMA1, KCNG2, KCNS1, KCNH1, KCNJ1, KCNS3, CACNG1, SCN3B, KCNMB2, KCND1
Column: pone.0180485.s003.xlsx-Sheet1-S1_Table_Neuronal_excitability_genes_listed_in_Klassen_et_al
Caption: **S1 Table**  List of 237 candidate genes associated with neurological excitability in Klassen et al.(XLSX)  Click here for additional data file

Genes (56): GRM5, DRD1, HTR7, GABBR2, GRIK4, GRM7, GRM8, HTR1B, CHRNB4, CHRNA7, HTR3D, HTR3B, DRD3, CHRNA6, CHRNA9, CHRNA3, HTR5A, GRINA, CHRNB2, DRD5, HTR1E, GRM4, CHRNA4, CHRNE, GRM6, HTR3C, CHRND, HTR1D, HTR3A, GABBR1, CHRNB3, GABRA1, GRIN2D, HTR1F, CHRNB1, GRIK1, GRIK2, GRID2, GRIA1, DRD2, HTR1A, CHRNG, HTR2A, HTR4, GRID1, GABRA2, GRM2, GRIN3A, DRD4, GABRR1, HTR3E, HTR6, GRIN2C, GRM1, GRM3, CHRNA10
Column: pone.0180485.s003.xlsx-Sheet1-Unnamed_3
Caption: **S1 Table**  List of 237 candidate genes associated with neurological excitability in Klassen et al.(XLSX)  Click here for additional data file

Genes (6): MINK1, BSND, ANK2, KCNIP1, GIGYF2, PSMD1
Column: pone.0180485.s003.xlsx-Sheet1-Unnamed_6
Caption: **S1 Table**  List of 237 candidate genes associated with neurological excitability in Klassen et al.(XLSX)  Click here for additional data file

Genes (88): GABRG3, CACNA1A, SCN10A, HTR3D, GLRA1, GRM8, KCNQ5, HCN4, CHRND, HTR3E, RYR2, HTR1A, SCN3A, KCNK7, KCNH7, GABRR2, KCNB1, CACNA1F, CHRNA2, SCN2A, GABRA1, KCNAB3, CACNA1H, CHRNA10, CLCNKB, RYR3, SCN9A, KCNH3, DRD4, KCNH6, KCNN2, GRM5, KCNA10, KCNMB3, CHRNA7, GRM4, GRID1, DRD3, MINK1, KCNRG, KCNJ14, KCNQ2, GRM1, GABRQ, GRIK1, HTR1F, CLCN2, GIGYF2, GABRR1, CACNA1D, KCNJ15, CHRNA6, KCNJ1, CLCN7, CACNB3, SCN5A, CHRNB1, KCNG4, CACNA2D2, GRIN3A, HTR2C, CHRNA3, SCN4A, GABRB2, KCNK17, CHRNB4, HTR1D, CHRNB3, KCNS1, SCN7A, HTR1E, KCNQ1, CACNA1S, KCNC4, GABRB1, GABRG1, RYR1, CACNA1B, KCNH8, CLCNKA, GABBR2, GABBR1, KCNT1, CLCN1, GRIK2, CACNA1G, KCND1, CLCN4
Column: pone.0180485.s008.xlsx-Sheet1-Unnamed_2
Caption: **S6 Table**  Neuronal excitability gene variant genotypes.(XLSX)  Click here for additional data file

Paper: PMC5501540
